Paper: PMC7821541 (part 2 of 2)
Gene lists read by software from the paper's tables and supplementary files (Rummagene). Names were converted to human gene symbols, whatever the organism studied; row order is not kept.

Column: 13059_2021_2261_MOESM2_ESM.xlsx-S7-Unnamed_7
Genes (2036): TIMM17A, ATL3, RRP12, ERBB3, HSPE1, PPRC1, EML4, NUP93, NCAPD3, BORA, POLR2D, PPM1N, IGFBP3, DHODH, PLK4, EFNA4, DDX31, ADAT2, SRRT, PCNX3, DDAH2, NARS2, HSD3B7, GBP4, ARHGAP39, SEMA4C, LBX2, CDC123, AFG2A, ZDHHC23, TENT4A, PLXND1, SEPHS1, ATAD2, GPR137B, P3H4, ZNF670, LEMD1, CGB5, ABCF2, MED24, BCL9, FAM111B, SH3YL1, BAMBI, NR2C2AP, NUP58, TFB2M, PNPT1, RBM15, BRSK2, EFCAB11, NDC1, SRRM2, PAM16, NOS3, PRR11, RUMY2, DDX39B, UAP1L1, FANCL, ESF1, RPRD1B, GAR1, FGFR4, SF3B3, MAN2A2, TASP1, CABIN1, PGM2L1, MAPRE2, ZC3HAV1L, CREG2, GDF15, SNRPA1, SFI1, PTPRG, STIL, EFNA1, UTP4, SMTN, PRKCG, SLC25A40, DPH2, TDG, SIPA1L1, TSEN15, PSMD3, IFIH1, CFAP43, HSP90AB1, RRP1, ARL5B, MCMBP, SPRY4, PREPL, IKBIP, BCAT1, BCAP31, R3HDM1, ERVMER34-1, NPSR1, EIF4ENIF1, ENTPD6, GTF3C4, PIGW, LPCAT1, DEPDC1, ABCE1, SPOUT1, METTL13, IFT56, EXO1, RBMS2, PFDN4, LYPLA2, PLXNA1, MCM8, CTPS2, MXRA5, KIN, SAPCD2, CPNE1, ZMYM1, COL10A1, MTERF3, RRM2, SNRPG, NXPH4, EPHB4, PI15, TWNK, OGT, TMEM132A, SENP5, KCTD13, KRT17, THY1, SMC1A, RALY, NPL, TRIM27, PALM2AKAP2, CCNB2, MYO7A, RPP40, DHRS2, PA2G4, LAMC2, ARHGAP8, KCNH8, BOP1, NDE1, LRRC20, CDC25B, DHX34, PTBP1, OSCAR, INCENP, UNKL, CEMIP2, NME1, DPM2, PHF20, ACTR5, TOMM34, CENPW, TDP1, JADE3, IL1B, OLR1, POMP, APMAP, CEP83, NOTUM, CEMIP, SETD5, ARAP1, FAT1, EDN1, ALPG, TRIM74, CEP76, STK36, ACTL6A, PRCC, TSN, UCK2, RMI2, DHX30, AGPAT5, GGCT, VRK2, CCDC14, RAD51AP1, ZNF83, HNRNPH1, BYSL, JPT2, SERPINE1, TMEM97, ZNF114, CAD, ZNF92, NUAK1, SMC3, TTC4, CDC6, FIBCD1, C2CD3, USP14, LRRFIP1, RAD21, POLR1C, CDK4, HS2ST1, ANP32E, CD2AP, NT5C3A, PEX10, UTP20, RTN2, EXOSC2, CCDC93, TLCD1, FTL, CSTF3, RUNX1, CDYL, EME1, FANCG, NPHP4, PUS1, TEPSIN, MYO19, BLTP2, PIEZO1, HAUS6, KLHL35, PRPF38A, LOXL2, LSM7, PGGHG, ABRACL, CHORDC1, FIGNL1, THOC6, HDGF, CHLSN, PRSS51, PIK3AP1, RNPS1, C1orf21, RBM28, DERPC, CCL20, YDJC, UBIAD1, PTMA, NOP58, CKLF, ZNF146, NFYB, SPATA17, RCOR2, CXCL10, PATL1, FTSJ1, MMP10, LAMP3, CBFB, NCAPD2, PRR3, ACBD7, CEP72, ANKRD13B, DBF4B, SPC24, PUS7, LRFN4, ZNF544, PUS7L, FAM81A, HENMT1, MCCC2, ZNF695, NOM1, HNRNPA2B1, TRNT1, IFITM1, UBE2W, BRIP1, HOXA9, TMEM186, TATDN1, DACT2, SMARCA4, SLC30A7, ZNF669, RNF114, DSCC1, TOPBP1, ANAPC1, SLC28A3, LIF, DOCK5, PSMA3, LUC7L3, TBC1D24, H2AX, GTPBP10, POLD1, INTS13, SLC30A6, TCF3, RASGEF1A, MYBL2, MYO1C, PRMT1, CELSR3, PTPRO, ZNF7, LOX, CDK6, PGF, VEGFA, CDC45, GOLT1B, TNFRSF10A, POFUT1, MRE11, C2, PLBD1, PSPC1, GDPD5, KPNB1, ATP13A1, RPGRIP1L, LENG8, LARP1, NUP107, CHTF18, NSUN2, PLXNB1, DARS2, CDK12, NCR3LG1, NEB, C1orf74, TRIM11, HSPA9, USP1, YEATS4, RCCD1, SNRNP200, TAF1A, MTPAP, KIF18B, CTHRC1, IRAK1, COL11A1, PSMD12, SLC3A2, HAUS8, RAB15, GPR158, RANBP1, USP9X, QSOX2, IGFBP1, ADGRE2, NCBP2, TRAF2, TNFSF15, TSEN2, SAP130, SULF1, ZNF239, POLR1F, UBFD1, PHB1, DEK, TMEM60, ACSL5, EEIG2, ISYNA1, LYRM1, SKP2, TTK, KDM5A, SMIM13, FBXO45, SLC2A1, KHDC4, CTSV, PRKACA, ITGB1, TAF4, BCCIP, TMEM209, FSCN1, HMMR, ALS2, ITPR3, CKS2, SF3B4, PAXBP1, RPUSD2, ASPM, SYNCRIP, ATR, SRPK1, LLGL2, RIOK1, MMP11, RLIM, UBR5, DNAAF3, ARHGAP11A, FAM91A1, ZNG1A, ATXN2L, PBK, IL32, FERMT1, ODR4, SLC39A4, YY1, SFRP4, COCH, AUNIP, FOLR1, COL8A1, TMEM9, HAUS5, RRM1, ASB4, IRF2BP2, CENPQ, PNN, RHBDF2, NUDT4, KIF2C, PNO1, GART, MAPKAPK5, E2F4, TNS4, F2R, KIF4A, FLOT1, PRIM2, PMM2, STEAP2, YY1AP1, XPO6, TNFSF4, ISLR, COA7, KTN1, DDX54, SYCE2, CENPN, TMC7, POM121C, BRCA1, RPAP3, TMEM69, RPF2, SEC16B, TIMP1, CSNK1G2, CDC25A, SEC22A, DDX41, CHI3L1, TNFRSF10B, TNFRSF25, ENTREP3, PROSER1, STK3, CDCA3, THOP1, CCT3, OBI1, PRR5L, C9, GPSM3, HNRNPM, YEATS2, POLH, RCC1, DDX23, HMGA1, TBCE, SNRPE, MTMR4, CCSAP, KCNAB2, S100A4, CENPK, PRELID3A, DHFR, POLD3, CHST4, GCC1, HPS3, TTF2, MRPS17, FAM120A, MRPS2, TGIF1, HNRNPK, TNNC1, DHX33, PSMA1, SBNO2, PSMD13, KIF11, PPAN-P2RY11, MRGBP, PTPRJ, POLR1A, NDC80, PSMD14, METTL1, PATZ1, FOXM1, CHCHD7, MARF1, PSAT1, SDHAF3, FBXO22, RPP38, CCDC43, E2F3, TUBB, STK31, AIRIM, TMEM123, RNF207, MAPK15, SHTN1, RABGGTB, SNX5, ADAMTS6, MICA, MPP2, RCN1, LARGE2, INTS8, SUV39H1, TFAM, DDRGK1, CYP2B6, DRAM1, HSPD1, BCL2L12, ERCC6L, TRMT5, BRIX1, HELZ, ANK1, SNRPD1, CEBPZ, PKMYT1, ORC3, POC1A, OBSCN, TEDC1, MRPL13, GGT5, SH2D4A, MITD1, DTX4, PPP1R14B, CDH11, TXNDC12, ITGA11, PDZD8, HMGXB4, TESMIN, MRPL17, PTCD1, RARRES1, KNTC1, TLX1, DNAH14, OAS3, SPTAN1, TBC1D30, SUCO, INAVA, CALR, SYT1, C20orf96, HNRNPF, NBPF15, CCT2, DRC9, ATP5MF-PTCD1, KRIT1, CMTM8, NICOL1, UPK3A, ANKMY1, NONO, NUDCD1, CCT6A, PRPF38B, SEC16A, PDS5A, ZC3H8, SYT7, UBE2D1, C5orf34, PPP1R9B, SF3A2, EXOSC9, UTP14A, JPH1, BROX, PRC1, AP2B1, PINX1, PRKAR1B, FEN1, DCUN1D5, UBE2T, DUSP18, YARS2, CMTM3, LEMD3, DBF4, ASAH2B, YTHDF1, SERPINB2, UNC93B1, SMPD4, OLFML2B, SH3KBP1, ZFP41, PRKDC, CLCN5, RCL1, CNPY3, CEP78, OTX1, PTDSS1, CLDN12, ANKHD1, GSK3B, DCBLD1, INPPL1, CSE1L, ZW10, SLC17A9, KIFC1, PRSS21, INTS14, ADGRG1, CNOT2, EP400, ACTR3B, ZNF22, PDCD2L, ZNF687, SNX30, MICB, STRA6, TMEM248, PYCR1, APOC1, CDKN3, ZNF460, STMN1, ARHGEF39, TXLNG, LZTS1, HOXB6, VRK1, NEMP1, PLEKHG5, PCGF1, GSS, COLGALT1, FSAF1, GTPBP4, VPS72, RBM39, AATF, DKC1, TEX10, MRM2, SLC8B1, S100A3, NOX1, GFM1, ELK1, LACTB2, ZNF335, KAT2A, CHEK1, NEIL3, SAAL1, ILF3, UBE2C, TRIAP1, HNRNPUL1, PRRX1, RRP9, PARP14, MMP14, CXorf38, GANAB, ZNF808, GBP1, ECHDC1, ADGRL1, RCC2, MSL3, PLEKHG1, ATPSCKMT, VAV2, MCM5, TIMM8A, RUMY3, GJB4, RPE, CXCL3, CEP250, CLIC1, URB2, DNAJC15, POMK, STEAP1, ARHGEF38, U2SURP, DNMT1, CUL4A, TFAP4, LRRC14, GTF3C5, EXOSC4, KNSTRN, DNMT3B, PABPC1L, CYB5B, STAT1, SRGAP1, SNRPC, SGO2, CLDN15, LIG1, BMS1, CACYBP, CUL2, TEDC2, NUFIP1, NOP56, DDX27, SRC, NOXO1, CAPG, AGT, PACC1, SAMD12, HSPH1, TMEM120B, TPM3, LRRC45, TNNI3, HMGA2, MAST2, MARCKSL1, MLXIPL, GNL3L, HROB, BSG, HP1BP3, MGME1, GPATCH2, RFC5, ZNF783, TMEM38B, MADD, IGF2BP3, CEP164, ANKEF1, NUCLEOLIN, CPOX, BCL2L1, NFKBIE, EIF2S2, APOA2, FASTKD4, CST1, NPM1, ERI1, SLFN13, NOP2, KNL1, SLCO4A1, PIDD1, CLCN7, OTUD6B, METAP2, SINHCAF, FAM199X, ATP13A3, SENP1, TMEM201, PTRH2, PLBD2, APOBEC3F, NCBP1, ZIC5, NOP14, RASGRF1, LRR1, KLHL11, PLA2G2A, ADAP1, ZFP64, MTFR2, STAMBPL1, E2F8, BCL2L11, TRIB2, SH2B3, PHLDA2, ABHD11, STC2, DPAGT1, MAP2K1, TGS1, POLR1G, SLC2A10, CKS1B, WDR76, ANXA4, C6orf15, RNF220, HOXD9, TAP1, ICA1, CDCA5, CIT, CLDN1, LCK, NGEF, RUSC1, TTLL6, CASP2, ZNF273, KRT18, PDGFB, FUCA2, NSUN5, MROH6, NKRF, UBA1, SLC68A1, MATN3, MSH5, COL4A1, PALB2, CNOT9, CCDC198, IFI44L, TNPO2, ATP6V1C2, MYO1B, GTF2H3, STK32C, ADRM1, SMG1, EEF1A1, DCTD, PSPH, ESPL1, POLR2H, MMP7, WASHC5, PIBF1, ZDHHC9, CBX2, ADAT1, PSMB2, LOXL3, LGALS2, MIS18BP1, RAD51D, CDC25C, PSMC4, EXOSC10, SLC12A9, TRMT6, MTHFD1, MELK, STRIP2, DDX21, ULBP3, TINAGL1, FGF19, ATP2C1, LRP5, CHAF1A, MAD2L1, UBAP2, SETD2, NUP160, HELLS, CANX, COA6, DONSON, ELOVL3, NOL11, MZT1, RAN, NCAPH, SMG7, COL5A2, GIT1, KIF15, SRFBP1, IGSF1, LCP1, CENPS, NKD2, APOE, ACP3, CDKN2C, GRB7, EXOSC8, NIT2, MAGOHB, SLC38A7, BIRC6, NAA15, STPG4, NOC4L, MCM10, PIF1, XRN2, DDX39A, WDR12, TMTC4, NETO2, ZWINT, MAP3K21, BZW2, VMA21, MEN1, ENC1, CCDC137, EBNA1BP2, FANCA, HMBS, CDK13, ANKH, POTEF, FUT4, OLFM2, NMB, RTEL1, NOP16, ACACA, TMEM62, AAR2, AEN, USP43, HNRNPA3, ZC3H3, GORAB, MPLKIP, CDK16, POLE3, SMC4, PLAU, CAND1, SOX9, CT83, HIP1, TRMT1, TICRR, TMC6, DYNC2I2, MAGOH, NIP7, HMGXB3, RBM19, PFDN6, XRCC4, RELL2, EPS8, ZNF280C, SKA1, MSI2, IARS2, ZNF680, HOXA11, UBB, DPYSL2, TAF6, PSMG3, SLC7A6, COPA, TNRC18, NEIL2, OIP5, DTL, TOP1MT, MORC2, ANGEL2, CNIH3, ERICH1, ARF1, SLC44A1, LGR6, NFKB2, SKA2, PRIM1, ZNF485, EHMT1, DNAJC10, DCLRE1B, NAT10, LLPH, MRPS30, CALHM5, FANCD2, LTBP4, CPNE7, MND1, HOXA10, ASPSCR1, HAUS7, UTP23, NCOR2, MCM7, RHPN1, ARID4B, DSN1, SCO2, EMC8, TPX2, CCAR1, FEZF1, PCLAF, SLX4IP, SLC4A2, MAGEA3, NAA25, SKA3, EGFL7, SLC35D4, FPGS, FURIN, ETV5, LMNB1, IMP4, MLEC, CTSC, SRSF10, IQGAP3, ARID5B, G6PC3, GTF2H2C, METTL27, MTDH, EIPR1, HEXB, ZC3H4, CBX8, FCF1, SLC25A14, MACC1, EFNB1, INHBB, IFI30, NUP205, MBTPS2, CILP2, UHRF1, FMNL2, GPRC5A, MTIF2, EIF3I, CXCL1, MRTO4, PDE12, HNRNPU, TGIF2, LSM12, RAB3IP, LRPPRC, TIPIN, BRD9, NOL10, ZNF888, GEN1, RTN4IP1, HOXA13, DDX46, ZNF200, GINS1, ADCY3, MSLN, CENPF, ZBTB35, TUBB3, LIMS1, IGF2BP2, CEP170, CHEK2, WDR90, PROX1, KLK1, CREBZF, HELZ2, PABIR2, PIGU, GATAD2A, LDB1, MCTS1, EEF1AKMT4, RAD51, ZNG1E, WRNIP1, XPO1, SLC43A3, TMEM138, NUDT1, NLN, TBC1D31, ADAMTS12, PIWIL1, PLA2G15, MELTF, GBA1, C2orf15, RBBP8, ZNF611, DTYMK, EBAG9, CEP152, CHST13, HOXC10, ABCC10, AURKB, EPHB2, STIP1, SPRTN, ZBTB33, SF3B1, MSX2, CTPS1, RPS19, HOXB9, HAT1, BPTF, ATP10B, ZNHIT6, WDHD1, AKAP13, EIF2AK1, NOLC1, TMCC1, ZNF107, NT5DC4, ASCL2, CTCF, MRPL15, IFITM3, SLC35D3, BLM, PDRG1, TNFRSF11B, SLC6A6, BICD1, ZNF207, STX1A, CSPP1, PABPC1, PPIL1, XAF1, RABGAP1L, VKORC1L1, NUP62CL, LIN9, ZNF696, ZNF217, SLC16A3, MMP1, PCED1A, KRTCAP3, SRRM1, TAF1D, MFHAS1, GPR176, XPNPEP1, AIMP2, SRMS, POLR3A, CCDC9, BANF1, MTHFD1L, GEMIN6, DIAPH2, ZGRF1, LMNB2, KAT6A, TNFAIP2, DPY19L1, E2F7, ERBB2, TEAD4, ORC6, CFAP92, MYB, SMAD6, COL3A1, CLIC5, CGGBP1, DHX37, TEX264, WARS1, WDR73, SLC5A6, CKAP2, PAFAH1B3, NR6A1, KIF22, C18orf54, IPO9, FKBP10, NUP43, CCNF, CCNB1, TAFA5, C12orf75, PCED1B, PFAS, CCDC57, POLE, ALKBH2, SAMD10, ITGAX, RNFT2, ADGRG5, IGFL4, TACC3, WDR72, AHR, ILDR1, BFAR, SALL4, KCNJ2, ATP11A, RSRC1, BUB1B, POLR3G, SLC12A7, SEPTIN9, GMNN, CDKN2A, PIGL, GON4L, SFMBT1, APEX2, SSB, STAT2, UBE2V1, FANCI, ERH, MFAP2, TRABD2A, F5, CEP55, SLC25A32, ZNF138, ZNF526, AGPS, COX19, LYAR, TOMM40, EIF3B, RP9, CCNK, NLK, XXYLT1, CD70, LIPC, SRSF7, CWC25, MORF4L2, GPC2, RAD54L, NUP155, ECT2, RASAL2, MAK16, TAOK3, PHF14, CPLX1, NASP, FBXO5, SEM1, ASXL1, SLC1A5, HIRA, HDAC6, ABCA7, GGH, POLE2, KRT7, GNL3, MSL1, BPNT2, PRAME, UPF3B, C1QTNF6, GABPB1, TSPAN8, P4HA1, MSANTD3, PLEKHS1, AP1G2, CDC5L, RUMY1, NECAB3, CNNM2, MRM1, KIF26A, G3BP1, MTBP, DDIAS, AHSA1, KLF16, DESI2, PARPBP, POLR1B, RIN2, HUS1, TYW1, C6orf62, ACBD3, NUP37, AP3M2, HAGHL, OSBPL3, MIF, ZNF618, IQANK1, AGRN, ALG8, RBCK1, PIMREG, SUPT16H, ODF2, SPP1, BCL7A, URB1, RALGAPB, BMP1, NIFK, UMPS, TTLL4, ZP3, PDPK1, GFUS, SNRPB, DKK1, CEP192, DHX15, NDUFAF6, ZNF600, CDCA7, CHRAC1, SLF2, TRAF5, MCM2, SLC25A17, CDCA4, GCC2, CEP85, HSP90AA1, FOXRED2, KRT23, TOP2A, ACP1, ARSL, MAGEA12, MAP4K4, VARS1, TM9SF2, CCT5, PPAT, RPIA, MCM3, NUF2, TADA2A, FTSJ3, WDR75, COL18A1, IL17RB, DTX3L, BUB3, SHMT2, TMEM161A, IARS1, RTKN, THOC2, CHDH, JAG2, KIAA1217, NELFCD, PFDN2, ALPP, EMG1, RUVBL2, XPOT, SLBP, BRF1, DPM1, NOS2, THEM6, PAICS, LY6E, ADAMTSL2, ZNF124, CCDC86, ASS1, CENPO, EIF4E2, MDK, FXN, DAGLB, DLGAP4, SULF2, TP53I11, PSMA7, LCLAT1, RIMKLB, DGUOK, DNAJC2, RFWD3, SSBP1, TCF20, CD276, TIA1, ORC1, GPATCH4, HUWE1, SLC75A1, NUDT15, CHTOP, TNS3, GINS4, EIF1AX, MCF2L, ANKRD49, HM13, RAD54B, NAT9, GPR180, CALB1, DNMBP, ATAT1, PSME3, NUFIP2, PLPPR4, RBM14, PDCD5, PPFIA1, HMGB3, MYOM3, DNMT3A, CLDN6, RPGR, KIFC3, NDRG3, PTPRU, SNRPB2, ITGB4, BRAT1, HYPK, WDR3, RRBP1, PTK7, LGR5, SUZ12, STT3A, NMT1, FKBP9, TTYH3, PLEKHG4, SBF1, ALG6, SNAI1, KATNIP, MECOM, NPRL3, NRCAM, RNASEH2A, CBX4, DCAF4, DYNC1I2, VCAM1, MKI67, GTSE1, UTP25, ZNF678, TRIM28, ATAD3A, RNF2, DDX49, EIF2A, CENPP, TFRC, PLOD3, ZNF587, DYSF, SEMG1, GASK1B, HCFC1, TRIP13, KNOP1, MED1, IFIT3, GPANK1, BBC3, RCE1, PLK1, MRPL3, LSG1, BIRC7, CD81, BOLA2-SMG1P6, ZNF587B, EXOSC3, ENOPH1, MCM6, WNT11, JRKL, RFC4, PVR, DLX4, FKTN, PUM3, SRSF11, SNX10, CSTF1, TIMCC, RIF1, GINS3, TOP3A, TROAP, METTL3, TCOF1, TRIM31, MET, C8orf76, SPC25, RBM33, CENPE, IL15RA, SASS6, P3H1, CENPL, GRWD1, RBP4, HJURP, BRD4, KIF20A, GEMIN2, MAGEA11, DDX18, MYADM, ZNF724, XRCC3, ESCO1, KHDRBS1, DNM3, CALU, PAQR4, TK1, DNA2, NVL, SLCO1B3, CFAP251, ZBED4, CPSF1, PPM1G, SET, CNOT7, OSR2, CENPA, SLC29A2, ATAD3B, LUM, ACYP1, ZNF267, PDF, HOXC11, MIS18A, NCEH1, OSBPL10, HK2, ANKS6, ARSI, GCN1, ASCC3, LONP1, ZNFX1, ARL6IP6, RAP1GAP, CNTNAP2, CCNI2, AKAP9, STAG2, CASP7, TNKS, TREM1, ZWILCH, TMSB10, WDR36, CDCA2, KIF24, PARD6B, TRIB3, NOL6, MAGEA1, C1GALT1, RPL39, DLGAP5, PRPF40A, DNAAF5, C1GALT1C1, MTRR, MROH1, KLK6, SAMD1, CCAR2, MSH2, SPAG5, COX6C, GLA, NME2, LY75-CD302, PARP1, PUF60, PTTG1, PCBD1, SPON2, BATF2, SPTBN1, PSME4, GTPBP2, CCNE2, EFTUD2, SMNDC1, TRIM59, ADCK5, ACIN1, CENPU, ERCC2, ULBP1, CKAP5, INTS7, CPXM1, SLC35E4, NCOR1, TTI1, COL9A3, CLMN, ZFAND1, CTNNB1, FRAS1, NCAPG, TFDP1, HES1, ASF1B, SIN3A, DKK2, ASH2L, H4C14, TFCP2, VPS13B, CSTF2, MEST, BIRC5, PPM1H, GPD2, SNRPF, TARBP1, MIX23, AJUBA, ATP6V1C1, SHISA2, HNRNPA1, CCDC138, NFE2L3, STARD7, FANCM, THNSL1, NR2C1, TMEM184A, NEK2, LOXL1, CSAG1, LRWD1, PSRC1, NOC3L, MINDY4, IGF2BP1, POLG2, BST2, OSMR, MTFR1, MDFI, ABCA2, PLCH1, TRRAP, EXOSC5, EPHX4, CCDC34, SMS, APELA, ATG4B, DCLRE1C, SEH1L, CHAF1B, ADAMTS14, GMPS, PTPN12, TMEM68, HNF1B, ZNF738, SERPINF1, PRPF3, NCAPG2, TNFRSF9, AGO1, MRPL47, FAR2, CHD8, PRRC2C, RRP15, PXYLP1, DHX9, FABP6, RAI14, CYP2W1, FARSB, SMG5, SCML1, VCPIP1, C4BPA, SPARC, POLA2, TRAIP, FLAD1, ESCO2, OSGIN2, RAE1, MASTL, COMP, CYB5R2, CXCL16, CEP95, TMEM267, NUSAP1, LIPG, RPL7L1, TMEM182, NSD3, EVX1, ZMYND8, SLC12A2, CTBP2, TYMS, PDGFRB, LRP11, RUVBL1, CDK2, ILF2, PASK, DMBX1, TNFRSF12A, AMIGO2, DEPDC1B, PANX1, CEP131, TONSL, COMMD4, DCAF7, BUB1, KIF18A, GAD1, MRPL42, CDC20, IFI6, STMN3, ATIC, PCSK9, TM4SF1, MFSD12, HOXC13, RBM41, AVL9, BIK, ULBP2, ORC2, CFAP298, ALKAL1, SERPINH1, PCNA, APOBEC3B, DMTF1, POGLUT2, NPM3, HELB, SNAPC4, BAAT, MLKL, RIPK2, UTP6, TTC39A, VCAN, NUTF2, CKAP2L, IL1R2, IVNS1ABP, SEC61G, HSPA14, HLX, ZNF692, CASP8, GPBP1L1, CXCL8, SYNE2, ASPHD1, ZNF480, ZCCHC7, WDR43, PODXL, UBE2Q1, UHMK1, SART3, HHEX, MTHFD2, MAGEA6, HEYL, CPSF3, COA1, ALG10, MMS22L, EZH2, FAM111A, MDM2, TPP2, TNFSF9, LSM5, RBL1, POC5, PTGES3, ETV4, TCP1, PRKX, PSMB3, SETDB1, GNL2, PSMG1, CENPH, DGKH, CCNA2, CBX3, SFPQ, NAA10, TIMELESS, TNNT1, REXO4, UTP15, CCDC59, FHOD1, CHD7, FXYD5, DDX11, QTRT2, LGALS8, C4orf46, ZNF121, COL5A1, GABARAP, GAS2L3, FANCC, NNMT, PARP9, C8orf33, CDH3, SLC52A2, NLE1, WDFY1, ZMIZ2, GTF2E1, KIF23, PLEKHA8, TMPO, AIMP1, ANXA2, BGN, SURF6, NHLRC3, RPL22L1, SYT8, ZFP69B, POLQ, SPIDR, SMC2, PLCB1, AURKA, NUDT3, INHBA, CTDSPL, PIGO, TRIM24, FASN, DLL4, GNPNAT1, SYT13, MTAP, DCAF13, RIPPLY3, RAB19, SLC25A22, CDC7, DDX10, RECQL4, UBE2S, WDR62, STX16, IFITM2, UNG, BTBD2, SGPP2, RANGAP1, CDK1, CTBP1, SMYD5, GPR78, SEPTIN11, LRRC15, ORMDL1, TTC9C, NCOA7, UTP18, RTN4RL2, SLC12A8, KPNA2, SLC4A11, NOC2L, TNRC6B, INTS1, CGAS, ZNF367, KIF14, IL23A, BDP1, WDR4, ARHGEF1, TRABD, NUP62, TFAP2A, SLC6A14, PRMT3, PHF6, PLEC, CAPRIN1, XPO4, SPATS2L, CHURC1-FNTB, ANGPT2, MUC20, RNF213, SNRPD2, SEZ6L2, IGF2, BRCA2, RACGAP1, SLC39A10, HOXC6, CARMIL1, ZBTB9, M6PR, GMFB, APAF1, FUBP1, NRM, ELOC, SEC23B, GGPS1, CASK, ATG2A, DAG1, PPP6R3, POLR3C, CDCA8, NUDT5, HNF4A, RFC3, XRCC2, PDCD11, NSUN6, GINS2, LAGE3, MYBBP1A, TPR, EPS8L1, NANP, CYRIB, ACBD6, MCM4, EIF3C, SCLT1, CHPF2, DHX35, GTF2F2, CENPI, CAPN15, KIF12, ZRANB3, SUV39H2, CLPB, TMPRSS3
